Paper: PMC12856886
Source: Rummagene, which extracts columns of genes from supplementary tables. Genes are given as human symbols even where the study used another organism, and not in the table's order.

Column: ja5c22237_si_002.pdf-5-Atom_2
Genes (6): SUPT20H, C9, C6, C3, C7, C2
